Gene lists read by software from the paper's tables and supplementary files (Rummagene). Names were converted to human gene symbols, whatever the organism studied; row order is not kept.

Genes (5): CPSF2, CPSF3, INTS11, INTS4, INTS9
Column: main.nxml--Unnamed_0
Caption: several interactions between proteins related to the Integrator complex. The results are shown in **Table 3**  Properties of the protein heterodimers studied. The significant length (number of sequences in cMSA / Size of both proteins) is indicated for each protein complex. As they are all lower than the required 0.7 for most DCA analysis in single proteins [23], we used our method, based on the local convolution of ECs, to reduce the number of false positives generated and highlight the most likely interacting partners [6]INTS9INTS11INTS4CPSF100CPSF73

Paper: PMC10700540
